Paper: PMC6510404
Gene lists read by software from the paper's tables and supplementary files (Rummagene). Names were converted to human gene symbols, whatever the organism studied; row order is not kept.

Column: v1.xml-Table_1-Primers
Genes (9): ACVR1 ACVR1B ACVR1C BMPR1A BMPR1B ENG INHA RPL13A TGFBR1
